Source: Rummagene, which extracts columns of genes from supplementary tables. Genes are given as human symbols even where the study used another organism, and not in the table's order.

Genes (10): ATP5PF, F10, F11, F12, F2, F3, F5, F7, F8, F9
Column: main.pdf-4-Function

Paper: PMC8451480
